Paper: PMC11868914
Source: Rummagene, which extracts columns of genes from supplementary tables. Genes are given as human symbols even where the study used another organism, and not in the table's order.

Column: SC-016-D4SC07188C-s001.pdf-5-Gd1
Genes (11): POLR3H, C6, POLR3F, C3, BBS9, C9, TBL1XR1, C4A, C12orf57, NUCLEOLIN, C7
